Source: Rummagene, which extracts columns of genes from supplementary tables. Genes are given as human symbols even where the study used another organism, and not in the table's order.

Genes (11): CD1A, CD8A, CSF2, FOXP3, IFI27, IFNG, IL2, IL23A, KLHDC2, SOCS1, STAT3
Column: oncotarget-02-1155-s001.docx-0-RNA_products_of_genes_assessed_without_evidence_of_change_from_baseline_by_SSG_IFN-alpha2b_or_the_combination_1
Caption: affected by SSG or IFN-alpha2b were also assessed with no evidence of general potentiation (**Supplemental Table 1**)

Genes (12): AIM2, BST2, CSF2, CXCL10, CXCL9, FOXP3, ICOS, IFNG, IL2, SOCS1, TNF, ZAP70
Column: oncotarget-02-1155-s001.docx-0-Unnamed_4
Caption: affected by SSG or IFN-alpha2b were also assessed with no evidence of general potentiation (**Supplemental Table 1**)

Paper: PMC3282074
